Paper: PMC12183135
Source: Rummagene, which extracts columns of genes from supplementary tables. Genes are given as human symbols even where the study used another organism, and not in the table's order.

Column: 11102_2025_1549_MOESM1_ESM.xlsx-VarscanCommonsnpSomatichcbyWeih-Unnamed_8
Genes (16): BIRC6, EPHX3, EPS15L1, GPR162, GPSM3, HTR3A, MFHAS1, MYLK, SBF1, TPGS2, TSPAN2, USP8, VWF, ZNF274, ZNF510, ZSCAN1

Column: 11102_2025_1549_MOESM3_ESM.xlsx-Suppl_Table3-Unnamed_8
Genes (251): ABCA12, ABCA4, ABCC3, ALDH18A1, ALDH4A1, ALS2, AMT, ANKRD11, ANKRD36, ANKRD36C, ANTXRL, APOBR, ARC, ARHGAP40, ARHGEF18, ARSI, ASB10, ASB11, ASXL3, ATP8B3, ATR, ATXN1, ATXN10, BCCIP, BLTP2, BPHL, BRD1, CADPS, CAMTA2, CAT, CAV3, CCDC196, CDC20B, CELF2, CEP250, CHAT, CHD5, CHDH, CLCN5, CLCNKB, CLPTM1, CLUH, CMC1, CNTNAP2, COL12A1, COL20A1, COL25A1, COL6A3, COMP, CRB2, CRYBA4, CSF1R, CSMD2, CTBP2, CYP11A1, CYP21A2, DCDC2, DEAF1, DENND2B, DGKA, DNAH10, DNAH17, DNAH5, DNM2, DOCK7, DOK4, DSCAML1, DSPP, DTNBP1, DUS1L, DUSP26, EIF4EBP1, EPN1, ERCC4, ETFDH, FAM171A1, FAM53C, FANCD2, FARP2, FAT2, FAT3, FBRS, FCGBP, FGFR3, FUBP3, FXR1, GAA, GAL3ST2, GALNT11, GJB6, GLYCTK, GMFG, GOLGA4, GOLGA6L2, GPATCH8, GPR142, GPR149, GPR179, GRIN2C, GSTZ1, GXYLT1, H1-2, HBEGF, HECW2, HERPUD1, HES1, HLA-DRB5, HS3ST4, HSPG2, IFT172, IGFN1, IL5RA, IL6ST, ITGA2, ITM2B, JPH1, KATNB1, KATNIP, KCNAB2, KCNV2, KCP, KIF1A, KIR2DL3, KRT5, KRTAP4-8, LIMK1, LRBA, LRP2, LRRK1, MAN2B1, MAN2B2, MANBA, MCM9, MED16, MEGF8, MICAL1, MMP17, MORC2, MRPL21, MST1, MTHFR, MUC16, MUC2, MUC3A, MUC5AC, MYO15A, NAAA, NBPF19, NDST2, NDUFB8, NINJ1, NOD2, NOMO1, NPC1, NSUN2, OR11H6, OR2T4, OR4C13, OR52W1, OTP, PABPC1, PABPC3, PCDHB6, PDE1C, PDE3A, PIK3AP1, PIPOX, PKD2L1, PLEC, PLG, PNOC, POTED, PRDM1, PREX2, PRODH, PRPS1L1, PRR36, PSG8, PSTPIP1, PTPN14, PTPRF, RAI1, RARB, RASGRF1, RBBP8NL, RBM23, RIMS1, ROS1, RYR3, SACS, SHANK3, SIGLEC16, SLC16A10, SLC25A20, SLC25A21, SLC25A38, SLC26A5, SLC34A2, SND1, SNX19, SPAG5, SPMIP10, SPOCD1, SPON2, SRA1, SRRM2, STARD9, STK10, STRA6, STX11, SV2A, SYNE1, SYNJ2, SYT17, TAS1R2, TATDN1, TAX1BP1, TCEA1, TCF3, TCF7L1, TEX15, TIFA, TIGIT, TJP3, TMED9, TMEM247, TMPRSS9, TRAIP, TREM2, TRIM45, TRIP12, TXNDC11, UBN2, UPK1B, USH2A, VCF2, VCX, VSTM4, WBP2, WNT4, ZDHHC11, ZDHHC22, ZIK1, ZNF598, ZNF618, ZNF644, ZNF717, ZNF738, ZNF813, ZNF883, ZNF888
